Gene lists read by software from the paper's tables and supplementary files (Rummagene). Names were converted to human gene symbols, whatever the organism studied; row order is not kept.

Genes (7): AMACR ARHGEF4 GALR1 IARS2 SNX27 TEX35 TMTC4
Column: 12864_2020_6854_MOESM4_ESM.xlsx-DE_colon_MotherTreatment-Gene
Caption: differences were found between the groups that received a different maternal diet (Additional file **4**)  Additional file 4 Differential Expressed (DE) Gene Ontology (GO) term enrichment. Genes were considered as DE when the difference between treatments was significant after adjusting for multiple testing using Benjamini-Hochberg (FDR < 0.1). DE was investigated with regard to maternal diet (Digestible Starch (DS) vs Resistant Starch (RS) diet) and piglet treatment (Control (CON) vs High Fat (HF) diet). For all genes, the ‘log2 fold change’ and recalculated fold change is shown, as well as the ‘(adjusted) p-value’ for that fold change. Other metrics shown are ‘baseMean’, or the mean of the normalized counts for all samples, ‘lfcSE’, or the standard error estimate for the log2 fold change estimate and ‘stat’, the Wald statistic for the comparison examined

Genes (18): ABHD14B ABI2 ALG2 ATOSA BLTP3B CA5B CKAP4 CNTNAP5 DNER EHBP1 FCN2 GDPD2 MAT2A PLLP PYCR1 TRPM8 UBD UBE2QL1
Column: 12864_2020_6854_MOESM4_ESM.xlsx-DE_liver_MotherTreatment-Gene

Genes (381): ABAT ACACA ACAD8 ACER3 ACMSD ACO1 ACOT7 ACOX1 ACSL5 ACSM3 ACTR10 ACY1 ADA2 ADAM10 AGMAT AGTRAP AGXT AHDC1 AHNAK AIF1 AKAP8L AKTIP ALDH1A1 ALDH1L1 ALDH6A1 AMIGO1 AMMECR1 AMPD2 AMPD3 ANXA1 ANXA2 AP1M1 APCS APOA5 APOO AREL1 ARFGAP2 ARG2 ARL4C ASNS ATF5 ATP7B AZIN1 BBS5 BCAP29 BFAR BIN3 BTK CACTIN CAT CATSPER2 CCDC66 CCPG1 CD1D CD247 CD53 CD5L CDAN1 CDC37 CDH1 CDK16 CDR2L CEBPG CELSR2 CEP164 CEP70 CETN3 CFLAR CHDH CHMP5 CISD1 CLDND1 CLEC2D CLU CNRIP1 CNTRL COBL COQ3 COQ8A CPN1 CPS1 CRKL CRYBG2 CTSS CXCL11 CYP27A1 CYRIB DAB2IP DAG1 DCAF11 DCAF8 DDAH1 DDIT4 DGCR2 DHCR24 DHRS7 DHTKD1 DIAPH1 DIO1 DPF2 DSP DYNLT3 EBPL EDC4 EIF2B4 EIF4EBP3 ELOVL2 EPAS1 ERCC5 EXOC2 EXOC6 EXTL3 F11R FADS6 FAH FAM177A1 FAM193A FASN FBXO48 FER FETUB FGF21 FGL1 FKBP11 FLOT2 FMO1 FOS FOXA3 FST FUBP3 G0S2 G3BP1 GABRQ GADD45G GALNT7 GATA6 GCK GCLM GGPS1 GLS2 GMFG GNG7 GNPNAT1 GOLGB1 GTF3C6 GTPBP1 GTPBP10 HABP2 HADH HBEGF HDGF HECTD2 HERC3 HILPDA HMGN2 HOMER2 HSDL2 HSF2BP IFRD1 IGF2 IGFBP1 IGSF6 IKZF5 IL6R ILDR2 INPPL1 IPMK ISYNA1 ITM2B ITPR3 IVD JKAMP KCNK5 KCNQ1 KCTD11 KDELR3 KDM4B KIAA1671 KIZ KLHDC2 KLHL12 KLHL22 KPNA6 KRCC1 KYAT1 LAD1 LAX1 LBR LDHB LEPR LIPG LMAN2L LRATD2 MAOB MAP7D1 MARCHF6 MAT1A MAT2B MAVS MDH1 MEPCE METTL23 MLEC MOCS1 MPC2 MRPL48 MSR1 MTF1 MTFP1 MTHFD2 MTUS1 MYNN MYORG NAB2 NAP1L1 NDE1 NENF NMI NNT NPLOC4 NR0B2 NT5C3A NT5DC2 NUDT2 NUP37 NXPH4 ONECUT2 OSGIN1 OTULIN PAH PAIP2B PALM3 PAPSS2 PBXIP1 PEMT PFDN4 PFDN6 PFKFB3 PHC2 PHGDH PINK1 PIP4K2B PKLR PLIN2 PLPP5 PLXNB1 PMM1 PNPT1 POLG POLI PPIB PPL PPM1K PPP2R5D PRDX4 PRKACA PRXL2C PSMB10 PTPMT1 PXK PXN RAB11FIP1 RAB1B RAB43 RAPGEF2 RAPGEF5 RCL1 REEP6 REPIN1 REXO2 RGS4 RMDN1 RNASEH2B RNF145 RPL12 RPL22L1 RPSA RTKN SAMM50 SCAMP1 SCML4 SCPEP1 SEC16B SELENOM SERINC2 SERPIND1 SFXN4 SH3BP5L SHMT1 SHMT2 SIK1 SLC1A1 SLC22A5 SLC25A23 SLC25A25 SLC25A30 SLC25A33 SLC25A44 SLC27A2 SLC38A3 SLC39A10 SLC6A20 SLC6A8 SLX4IP SMARCD2 SMIM10L1 SMOC1 SNX10 SNX33 SNX6 SOWAHB SPIDR SPR SPTBN1 SRGN STAT6 STK17B STN1 SUMO2 SUN2 SUOX TAF9B TAMM41 TATDN1 TATDN2 TBCE TECR TECTB TEF TENT5C TGFBI TIFA TIMM9 TIPE1 TMBIM1 TMBIM6 TMEM127 TMEM17 TMSB10 TMSB4X TNFAIP1 TNIP1 TNK2 TNS3 TPRKB TRA2A TRPC6 TSHZ2 TSPAN13 TSPAN14 TSPAN9 TTC38 TTLL4 TWNK TXLNA TXNIP UBE2Z UBE3B UGT1A6 UNC119B UNC5D UPF1 USP10 USP28 VAT1 VPS26B WASHC3 WDFY2 WDR41 WDR6 WWC1 WWP2 XPOT ZBTB21 ZBTB7A ZC3H7B ZMIZ2 ZNF142 ZNF248 ZNF300 ZNF703
Column: 12864_2020_6854_MOESM4_ESM.xlsx-DE_liver_PigletTreatment-Gene

Paper: PMC7318506
